Gene lists read by software from the paper's tables and supplementary files (Rummagene). Names were converted to human gene symbols, whatever the organism studied; row order is not kept.

Genes (5): SAMM50, TOMM40, ACOX1, UQCRFS1, VDAC1
Column: mmc1.pdf-5-Unnamed_0; mmc3.pdf-15-Unnamed_0

Paper: PMC12903413
